Source: Rummagene, which extracts columns of genes from supplementary tables. Genes are given as human symbols even where the study used another organism, and not in the table's order.

Genes (120): TRIB1 GAPVD1 FCHO2 SHISAL1 DNAJB4 DSG1 GGT5 RUNX2 CASTOR2 BDP1 AP1S3 TMEM167B CAMLG KLHL24 DCTN6 EXOC6B LURAP1L HECW1 TTLL5 MGAT4C SLC9D1 RBFOX2 MYPN SLC22A23 MLLT1 RPS3A ENOX2 GNS IGF2BP3 ZNF282 BTD AHCYL1 TAB2 RNF44 ADGRL2 TPRG1L RXRA KIAA1755 GLI3 EPS8 MUSK CHI3L2 PBX1 MB21D2 PIP4K2A THSD4 COL14A1 PTPRC NFATC2 UTRN LNX1 N4BP2 IRF2BP2 RERGL ENTPD6 CYP7A1 FRMD6 ENC1 COL28A1 CFAP144 RALGDS AFAP1 ECH1 CD109 GALNT10 ATP6V0D2 LMO7 LIFR PDGFC DNM3 ZNF774 QKI ZBTB10 COPS8 INTS1 UBE3D ACO1 HIP1 SLC45A4 WFDC3 USP40 SETD5 ETV5 FOXP2 SAMD12 MRC2 ANK3 VXN CXADR KTN1 CUBN ZFHX3 PADI2 BAHCC1 CPEB3 CXCL13 SQSTM1 PGM1 WLS HPSE ARHGAP21 AP3M1 LNPEP CUL4B LRRC4C DDIT4 CALHM6 TGFBR3 HIBADH APOL6 NKAP TPM1 SYNE2 IGF1R CLDN16 ARIH2 HERC5 TANK ETV1 PROC
Column: mmc2.xlsx-Cluster1_All-closest_gene

Genes (1497): TNPO1 MTREX CDH11 SLC39A10 LMNTD1 UGT1A6 TRAK1 SLCO1B3-SLCO1B7 CCDC102B PIGN BMP5 ERC1 COL12A1 ANKFY1 SH3BP4 SBF2 GPC6 FOXD1 CD109 SEC61B UHRF2 COPZ2 JMJD6 DNER NT5C2 FAM174A EXOSC3 SELENOT PDGFC ST6GALNAC6 SACK1E SPANXC PLCB4 KCNMA1 MALT1 MXD4 RAB27B UBAP1 IFI44L BAG1 CDS1 MRC1 ID1 FBP1 UBR5 SUGCT SLC13A4 ZC3H7A DDAH1 EXOC6B ADAM19 TWIST1 DPP9 CDK5RAP2 IQCM VWA8 GRIK2 H2BC21 TMEM26 SCYGR5 MCM9 KLRC2 TRIOBP C6orf58 FAM53C RAI1 PDE1C B3GALNT1 GABPB2 NSFL1C ADAMTS6 USP12 NCOA5 CHD1L WEE1 TENM2 RAD23A CCDC88A PTGER4 VPS13D RBMS2 THBS2 GPRIN2 KAT6A PSKH2 NFIC ADGRA3 RPRD1B IPCEF1 VANGL1 COA1 GLDC EYA1 IGF1R NUDT9 COLEC10 COL28A1 PDE4D EAPP CCDC141 WDR38 TNFRSF8 BST1 TIMM23 CCDC190 SH3RF1 CFAP45 FHAD1 PDE4B TBPL2 C19orf53 WTAP MAP3K7CL NMNAT2 PFDN4 ARHGEF3 SGCA HNRNPC SIRPB2 RTN4 CNKSR3 PBRM1 PDE7B MYH15 COL4A2 RPS6KA3 ZNF827 C8orf34 ARHGAP12 PPDPFL B3GALT1 ELF2 SYNPO MEF2A FGF12 DCLK2 ASAH1 NIN EBF1 TEAD1 NRDC DAOA INTS9 SUSD5 ITGB1 UBE2V2 ZPLD1 MBP CTNNAL1 TRAPPC9 CD70 HAS2 BTBD8 GTF2IRD1 PTPRB NNMT KANK1 RSRC1 CHIA SDC2 LHFPL2 MGME1 ACBD5 ID3 HECW2 GNA12 PTPRK HP1BP3 PAK2 TEK LMO4 NRG3 MET CDH3 DYNC1I2 ASH2L KLF9 ARID5B ALOXE3 FAM110B KCNJ15 COMMD3 TMEFF2 HDAC11 PCCA CEP120 EMC3 DIP2C AUTS2 AKAP13 ADAM12 MTHFD1L ADTRP ISCA1 WWTR1 SNTG1 EPHA6 BBS12 LAMC2 TMEM62 SATB2 KDM6B MRPS27 FHL1 FANCM SEMA3C MND1 LRFN5 PLEKHA6 TSPAN5 PIK3CA UGDH RAPGEF2 ARRDC3 MAL2 PI4K2A CYP7B1 SVIL BRD2 NLN DPYD SULT2B1 CNTN4 ITPR2 MAP4K4 ADAMTSL1 EXT1 LINGO2 TDRP LIMD1 SLN SLAIN2 IRF2 PHLDA1 CHRM3 NUDCD1 H2AC11 DMAP1 SCYL3 TOB1 ABCC1 HINT3 PLAU FAAP20 CSNK2B KCNC2 MAGI2 EMCN ANK1 STAG2 NXN XIRP2 WLS LMX1A PKD2 ABCD4 EEF1AKMT1 SAMD12 GSG1L TRPS1 MAP2 DEPTOR RNF145 PCNX2 UBAP2 OR10W1 AR DMD GTF2A1 PTH1R BFSP1 SPAG11B PTEN NAV2 DNMBP PTK2 CORO1C PTTG1IP MGARP SNX5 NTAQ1 XKR9 MGAT4A ANXA1 ROR1 PI15 PTPRC COL5A1 CXCL8 ADAMTS3 DRAM1 CNTNAP5 IL7R STK3 HIVEP1 UBR4 SOX9 EPHA5 TIMM23B IGFL4 USP17L22 PABPC4L MINK1 DCAF1 DYRK2 PLEKHG4B ACAP3 LUM NFIB PSCA DAPK3 IMMP2L ELAVL2 ZNF420 S100A10 SPEF2 SORBS3 PRR16 ORAI3 POP1 SNAPC3 SH2D4A PLA2G6 KCNIP4 ZMYM5 EXOC4 C2CD4B LTBP2 SPIDR TRIM9 ANAPC5 CLSTN1 IGFBP7 RNF122 JADE3 PBOV1 DPY19L1 HDAC4 SRP9 JAK1 XPO7 RIMS1 SNX9 NIPBL AHR EPS8 CAB39 TRIB1 CXCL1 ABCC12 ADK ATP5MG MDFIC PIWIL2 PARN ZFPM2 ZNRF2 CD200R1L HPS6 TMTC1 ZNF217 SCAF8 PCDH18 FIBIN TPBG SSX2IP GPX4 SUN1 ARMC2 SHOC1 FN1 EFCAB11 UBE3D RNF227 NCALD PLOD2 COL21A1 SEMA6B PDZRN4 NR1D2 ECT2 TNFRSF10B GGCX DAGLB FTH1 GRIP1 RBM27 VCL MFHAS1 TMC1 PTH2R KYNU LIMS1 HTR1B PXDNL RAB23 GAREM1 AAAS MYO1E EHBP1 LUZP2 TNC ALDH9A1 LAMB1 PRL TSPAN8 ARSJ KANK2 FRAT1 HECA PIP4K2A STC2 RGS4 FAM131C MICAL2 PLCB1 KLRK1 IRAK2 CHEK2 CTNNA3 CLMN OSBPL10 FAM184A PPARG KCTD3 CCN2 NDST4 RHOBTB3 KCTD4 LRCH3 PIM1 C1orf21 SBSPON SLC2A5 FRAT2 LAMC1 INPP5K HSCB COL16A1 PPP1R3A PLXDC2 TDO2 TRPC4 TPRG1 LRRC28 SCARA5 EDNRA TEX48 DRD3 CLMP ERI1 RIMS2 STAM PRKG1 IQGAP1 HERC4 THEMIS PRUNE2 OSR2 SLC4A7 DRC8 METTL18 H3C7 NFX1 UPF2 SPP2 TRAF3IP2 ARHGAP17 WDR1 ZDHHC7 OLFML2A SYNE2 C14orf132 PGM1 TRIM55 TENT5A NID2 ARF4 TRHR FSTL1 HOXC4 SEMA3D UPRT EFR3A HDAC9 CXorf58 ELL RNF182 TNFSF8 DNM3 MYOF PRTFDC1 SYT14 RSRP1 MSRA TMA16 SLC39A14 COX20 ARHGEF12 SMAD7 PCDHGC4 ADAT2 SYNJ2 PDE1A ANXA2 HMGCLL1 FOXP1 PTPRQ PHF20 UTP25 IL13RA2 TBC1D15 FNTA IFIT3 PXDN ALG10B CHD8 SLC25A43 BASP1 PRELID2 ZFHX4 MAVS FERMT2 UPB1 MARCHF3 CDIPT BCAR3 PRKN SHB FCN2 RCC1 MTCH2 WASF2 LRMDA USP38 LPAR3 AKNAD1 LCORL CD47 CLASP2 WDFY2 IPMK EEF1A1 RNLS ATF6 C6orf141 SBDS ASXL1 NAV1 PAG1 SLC25A37 ZNF277 CLN5 NME7 C11orf86 AARD EIF2S2 MTMR14 TM4SF18 ASAP1 KCNK2 RGPD2 SRSF10 IFNB1 FAM50B ACP7 PEX26 BTN2A1 MB21D2 ST18 RAD54B ZMAT3 TMPRSS15 BCLAF1 ERCC6 TNFAIP8 SH3PXD2A PFDN1 PLEKHM2 DSE ZFX RALGPS2 SCD TBCC RTTN CA6 ABCA10 ERI3 MMP12 LOX AP1S3 CCN5 AHRR EFHC1 SLCO1B3 AMHR2 CCN1 NDUFAF6 TMEM232 GNG2 PLG SPOCK3 ETV4 DENND2A PTPRR ZNF366 RIT2 ZNF438 CCN3 GLO1 DDIT4 VPS13B NR2E1 PDP1 GNGT1 TLR3 RAB32 PPP1R15A ATP8B1 EML4 KCTD1 COL5A2 NT5E PER1 ANK2 TSC22D2 ATXN10 TLE4 GSTA4 PHF3 XKR8 HTR7 CCNY PSD3 PRR20A PLEKHG7 SLC14A2 ZNF395 RABGAP1 TBC1D1 CRADD TKT RAB31 NGEF ZNF704 ANG HCN1 ATG7 RIBC2 PCDH7 KCNQ5 HELLS TBC1D19 HLCS KLHL38 EIF4EBP2 PLAC8 VCAN WDR64 TMEM69 DCLK1 SCARA3 PALM2AKAP2 NAALADL2 TANGO6 SARS1 CABCOCO1 LYZL1 CHMP4B CAV1 MAML2 ATG5 C6 DUS2 CTDSP2 DOCK5 BEND6 CRBN BTBD9 APBB2 GMDS CLIC5 ARHGEF2 ZNF362 POU5F1B LRRIQ1 ATF5 CPNE4 MCCC2 BRWD1 EIF4EBP1 SERPINE1 EEF1E1 NUDT2 ANTXR2 IFFO2 TIAM1 ENAH PTGFR TCEA1 ARSB STK11 TOX2 TMCC1 SH3RF2 TXLNB EVC ADAMTS14 ZFP36L1 ANGPTL1 PPP2CA DUSP6 SMYD3 IGSF23 SLITRK4 RSPO2 PDLIM5 ZFP64 PLSCR4 CDH10 SP3 MAP3K14 PDZD2 SCMH1 PPP2CB NEMP1 XRN1 IL18 ETV1 ADAM9 ABI3BP LPP ZNF367 PTCD2 NRP1 TNFAIP1 CYB5R4 VAMP1 MLIP RASA3 NEBL PTCH1 RTKN2 PDE4DIP CHGB LAMA2 MANBAL SERINC3 CDC42EP3 UBE4B SIM1 ZNF182 TSPAN4 CCDC50 TINAG RTL9 TFPI DCBLD1 KIF11 SOX13 CAMTA1 SNX4 SAMD5 CAST STON2 DIP2B SNX31 FBXO47 NSD3 RAB3C WDR27 TBL1X ITGBL1 ADAMTS18 RERGL PRKCH ATP5MC2 RGMB ZNF34 VGLL4 MGST1 ALDH1L2 TNFRSF9 FILIP1 ZNF608 MAPK10 SCEL MID1 SYBU SRFBP1 SRGAP1 IFIT2 RUNX1 ARHGEF37 CREB5 AKIRIN2 SERPINI1 UBR2 SLC22A16 PNRC2 AKT3 WDR26 FLRT2 BCHE PPP1R3C RASA2 PDZD8 CUBN PKIG UBE2E2 TCF7 PTGER2 GRHL2 COQ2 DPYSL2 MAP2K3 ZNF532 FOXP2 NCKAP1 SLC43A2 ATF1 TSC1 EXO1 WWOX CDCA2 NFATC2 NCAM1 KIF25 EIF4G3 GLP2R KCTD9 NCOA7 GDF15 PLAAT1 PADI1 SLC39A7 ABRA TP63 TRIM62 FSTL5 ATP6V0A1 USP48 MAGI3 STAU2 FOXN2 GNA14 PDCD1LG2 POLA2 CENPL DCP2 CCDC91 MAP3K8 KITLG VWC2L PPL KCNJ12 SORBS1 ZXDB NMT2 RNF115 TMEM209 ERI2 TXNRD1 DNAJB4 NFE2L2 STARD13 ARFGEF1 LRRC3B SYTL2 AOPEP SLC38A4 ARHGAP6 SGMS1 KLHL4 ADORA2B NIBAN1 ERRFI1 TAF12 MALRD1 RASGRP3 SPEN RBMS3 PCSK1 STRBP ADGRV1 TOR1A NFATC3 ZNF385D FBXO32 SLC12A2 GSDMC JMJD1C CDKAL1 ATAD2 PFKP LAMTOR3 EIF2B2 FHIP1A IFT74 PTPRZ1 NECAB1 STMN1 UAP1 KIF13B FGF2 GLIS1 NEURL1 WASF3 NUDT6 CSTF2T CTTNBP2NL TXNDC2 FUT9 ARHGEF38 TAFA1 UBXN6 KRT86 INHBA CCDC200 TGFBR2 HIVEP3 KCNE4 TACC1 OR1M1 GNAQ MTAP MTMR9 LOXL2 PCDH9 PCYT1A SLC9B1 SUPT3H IGF2BP3 ENC1 ZC3H15 CSMD3 DHRS7B ZDHHC21 PCDH10 SMAD6 LRBA KAT6B MGAT4C IGF2R MAP3K13 TLE1 ZBTB38 FABP12 H4C2 CAMK2D SOD3 ALOX5AP VXN BACE1 OSBPL3 LRCH1 PON1 RBFOX2 LMO7 RGS20 MEI4 ALG14 FDFT1 LNX1 CWH43 SMG1 GUCY1B1 TBC1D4 ARHGAP26 SIGLEC15 CD28 SCUBE3 C4orf46 PSMG3 PJA2 ZSWIM6 ATL1 RBPMS LHFPL6 RERE PRRX1 PRF1 HBP1 RPEL1 FOXK1 P3H2 BNC2 NOX3 CAMK4 FAM107B CABLES1 RARRES1 SNRPE FRMD6 AOAH IFNGR1 PIK3C2G STX8 DDX46 RPL7L1 UBE2E1 MTDH ENKUR ZNF250 MCM4 AGO2 ABR TLR2 STX7 EFL1 SLC35F2 PRKCE PEMT ZNF449 GRM8 PTPN9 ALDH8A1 MTMR3 OCIAD2 BAMBI PLEKHA2 ANKRD2 ATP8A2 IKBKG LY6K CLNK ADGRB3 TIMM13 PCMTD1 PTPRG ITGB5 ARHGAP18 CEP128 DAAM1 GAS1 DDX53 PPM1H SLC30A8 BICC1 WRN SHC1 GATA6 SLC38A2 TGFBI CHCHD4 CASK SPMIP10 ZNF407 NRG1 ARTN TAS2R41 H4C11 SEC24D TWIST2 USP17L17 LYRM1 APLP2 GXYLT2 FMNL2 SCYGR1 RGMA CLDN2 KCTD6 NPLOC4 ANPEP PTP4A2 POTEC MAPRE2 TGFBR3 ANXA10 DENND5B ASH1L SEC22B METTL4 CTSB MAP3K20 TMEM181 SGCE FNIP2 IL6 DNAH5 ETV5 FBXO9 CCDC171 FZD2 ZFAND3 UQCC1 ARMC3 ZDHHC2 TDP1 PTGIS GLRB DUSP4 IDO1 TAAR1 AK4 SKI MGRN1 SFR1 CAPSL EFNA5 HMGCR PATJ TNFRSF11B SMIM3 NSMAF SUCLG2 MAP10 SQOR PEAK1 OTOGL COL15A1 CYP3A43 CLDN10 CHD2 RAD18 KLF4 JAG1 STC1 FAT4 GLIPR1 NPAS3 SLC39A8 SERPINB5 PPFIBP1 SUSD1 TSPAN14 PDGFD DNAJC1 MCPH1 CDK6 TRIO MYLK2 MEGF6 EYS SOHLH2 ATR ALPK2 LRRN3 ATF7 CREBL2 MFSD6 LTBP3 TMED3 FBN1 SOWAHD EYA4 ASCC1 EPHA3 LTBP1 CCS DUSP16 GBP5 CRISPLD2 LACTB CD36 CCNG2 CDH18 MITF MRAP2 DGKD TANC2 C1GALT1 HTR1D SGMS2 CPQ AK5 EMC2 TRAF1 BRAF COP1 SYNPO2 NDUFAF2 HMCN1 TLL1 YTHDF3 SUGT1 AMOTL2 JUN PTCHD4 ERVH48-1 SOD2 MIDEAS PALS1 IL17F UST MLLT3 ZBTB5 ZC3H11B IDO2 REEP3 COL24A1 GULP1 RFTN1 SLC7A13 COL25A1 SPATS2 GRM7 ROBO1 GYPC TMEM245 ANXA13 PABPC1 VPS53 NSMF DDR2 PALLD FRMD4A CACNB2 RYR3 PDIA5 CA12 DHRS9 ME2 ABCC2 GBA3 ADAMTS12 NEK6 CSGALNACT1 APC GUCA1B PARD3 DUSP22 MDFIC2 TM4SF1 CMYA5 SVEP1 SARAF TMEM131L KIF13A RPP21 GPRC5A FAM174B LRP1B SNX7 TNFSF15 FRMD5 EFHB TXN2 SLC6A6 AVL9 DOCK4 BCKDHB CUL4B KCNS1 WRAP53 CEP350 POU1F1 SLIT3 KTN1 KCNB1 ZNF510 HHLA2 ANAPC16 METTL27 CAMK2G ZZEF1 GRM5 DLC1 DSEL ZMYND8 DPF3 LGI1 FUT6 HHIPL2 AGPAT4 ERCC6L2 TMEM14C CFAP99 SLX4IP DST UBE2H RBPJ SKA3 EXOC6 TXNIP SPTLC3 ANK3 DDB1 MSH2 CTNNB1 IPPK RAP2B CSF1 OCLN KCNIP1 NCOA2 PARG ALCAM RGL2 ARHGAP24 METAP1 NCEH1 RIPPLY2 PHACTR2 GPR19 CDK17 C11orf24 SIRPG SLC23A1 PSIP1 ERFE BAG4 MSH4 SLC26A3 PLCE1 CACNA1C COLGALT2 METTL21C TNFRSF19 ELK3 GPAT3 GLIS3 DPP4 LAMA4 MALL ADGRG6 ZDHHC8 KIF24 PAPPA CLDN23 PPP2R3A MYBL1 INPP4B CYB5R3 PDLIM1 ZNF596 LOC112267992 RIOX1 ZZZ3 CNTN5 MYOZ2 KIF14 SACS PNMA8A FILIP1L CCSER1 SEMA3E NXNL2 STK17A NLGN4X PHACTR4 PIERCE2 AKR1C1 ATRNL1 LYPLAL1 SPOCK1 UNC5D ANGPT1 SEMA3A KDM4C RXFP1 SCHIP1 SIX1 ARB2A PCID2 AHI1 POLR1F CXorf38 CTH SLC44A1 CTSC ANKRD29 CHCHD7 NAV3 CRLS1 AFF3 TARBP1 WDR70 KCNS2 GRK4 RAB3GAP2 DOCK10 TBCK DNAI7 SPECC1 RALYL RAD51B GMFB C16orf89 GRHL3 KIAA1755 RUBCNL USP54 COL14A1 AGMO MOK DDX47 COL4A6 CCL20 RFX2 ELP3 MUSK NBN ADGRL2 GEM SMU1 NIPAL2 MAPKAP1 LMNA SEC63 ZNG1F MYO1B CBFA2T2 CDCP1 SPAG16 ST3GAL3 RAB2A CMTM6 CACHD1 ANKRD55 ZNF281 HRH1 POLI FANCB COL13A1 GUCY1A2 UBALD1 CPA3 FBXL7 DGKB CITED2 PRRT3 MT2A HOXB6 PLA2G4A SLX4 VEZT SUPT20HL1 ASPH BPGM MLN GNAI1 TM4SF20 PBX1 TTC7B FGFR1 PIGX NCAM2 SETD7 PACRG NPR3 BCL2 FAM91A1 GGA2 OSBPL9 GRID2 ANKS1B SZRD1 PLEKHG5 FGF14 ABL1 ZBED2 FAM120B VAV3 TRPM3 PLXNA4 IL31RA SLC12A8 OSGIN2 TMEM50B CD200R1 SQLE PTBP2 CAMK1D PPP1R9A TBX18 ZBTB2 ARHGAP44 TRIQK NSMCE2 EVA1C MYH11 MYH9 THAP9 GARNL3 EIF3H CTSO MYPN HIVEP2 MAX PREP ATP6V1H GABARAPL1 CCDC7 NEIL2 ZNF462 UTRN UBXN7 MICU3 FOXO3 CFDP1 SYN2 RUNX2 NEK7 SOX5 ENO1
Column: mmc2.xlsx-Cluster2_Bt549-closest_gene

Genes (1795): SMIM19 EPOR FBXL2 CLMP RTP4 OLFML2B MROH2B DDX6 BANP VAMP5 NRG1 PGM1 ZBTB7C BTBD7 CLDN23 ST3GAL6 CMTM8 PDZD2 EPB41L4B ZC3H6 JHY NUP88 PDE4D NFILZ CNTNAP5 TMEM119 DNAJB2 CLXN PLEKHG3 RAD1 EMB FGF9 FAP RBPMS ADAMTS6 SEMA3E NCAPG2 CPNE9 TPM1 MYO5A WIPF1 AGTR1 MAPRE2 LPP TLR7 EFCAB11 CCDC149 VEPH1 MCC UBE3C ERN1 ECHDC1 KANK1 UMODL1 GEM RPS6KC1 ZFAND3 SLC6A2 CACNA2D3 NUDT3 TMEM44 TMEM163 C1QTNF3 RAD50 OCSTAMP PAG1 IL37 ROBO1 PSCA NEK10 ITGA11 TSPYL5 DIPK2A FAM9B C8orf48 ATP8B4 NEXN NUP35 ZNF7 CLEC16A GOLIM4 AK2 PDE10A ZCCHC7 CYFIP2 FZD1 UACA OTOGL SSBP2 ANK2 ASB5 CTHRC1 KIAA1217 NUTM2A POMZP3 TXNDC17 KIAA0513 PPP1R1C COA1 ASPHD2 FRMD4A PRKAG2 EML1 ADAM29 ACSS3 KCTD20 SPAG1 CTAGE9 PHLPP1 ABHD12 RTN4IP1 COL19A1 VPS50 PAWR TEX2 HS3ST5 AOX1 CAVIN2 PLCB1 UBB OMA1 PKIA URI1 FAM13C PARVB CCN1 NEGR1 NIN CCDC192 ITPR1 TREX1 RAMACL LRBA SH3RF2 FRY CHN2 HLCS MAN2A1 TPX2 SMAD6 FGGY GPR37 ETS1 CCDC80 ATP6V1H IL12A HMGXB3 LGI1 ADAMTS12 C20orf203 NSMAF RGS4 SP8 C1orf198 RIN2 DMD C7orf57 ATF1 KIT ANXA5 SMYD3 PPP2R2A ARHGAP6 COQ5 XRCC1 KIAA1328 EFHC1 RNGTT KCNJ18 NRIP1 TAFA1 KIAA1755 DCLK1 TLL1 JAM3 OR5B3 NCKAP5 RAD21L1 LAMA3 ARHGAP24 DCLK3 ANKS1B SP100 HSPG2 BMP6 BNIP5 ZNF717 HES1 ZPLD1 CYP3A4 ANKRD13A VEGFA SIRAL2 MSI2 RBM20 PDGFC STMND1 MEF2A PLEKHA2 POP1 CDH18 OR2F2 SERPINE1 MINDY4 COL26A1 CLN8 IL1RN CAND1 PHTF1 CLCN4 PITPNM2 LYRM7 ZNF451 GPX8 CFAP92 DCN NDRG1 ITSN1 BMF PKDCC PRUNE2 GPR156 DGKB ADAM23 STON1 ROPN1L ERGIC1 SNTG1 AKAP9 TNK2 ATOH8 ZBTB40 DOCK2 HERPUD1 AVEN PPP1R7 OR6B1 CXCL13 FBXO25 TMEM245 SLC16A12 COG5 ARL13A ZNF626 CACNB2 XPO7 CALD1 VCAM1 USH1C SERTAD2 ADCY5 KCNQ5 NAV2 AKT3 METTL16 PIWIL2 AADACL3 ARL14 ADGRF4 JARID2 IFT80 EHBP1 CAV1 FMN2 LAMB4 TFB1M ERI1 KANSL1 TP53INP1 ABL1 PLSCR1 XPNPEP1 PSD3 FAM8A1 CLDN14 CDC7 RASAL2 HERC3 NEDD9 ISG20 CXCL12 MIA2 CEP112 KIAA0930 ASIP IL7R GRAMD1C S1PR3 GAREM1 ORMDL3 SLC9A8 RARRES1 COL4A1 FJX1 RNF19B TMEM150C SLC35D1 FAF2 KRT18 IL21R TM4SF4 AFAP1 FSTL1 EDNRA PLPP4 GDI2 WNT16 ITPR2 DNAJC6 SFXN5 FOXO3 NLGN1 CNGB3 MTHFD2L SGCD MMP20 SMC6 KBTBD12 PTPRR TNIK CCN2 SAE1 PLSCR4 ERG TMEM178B KIF13A RASGRP3 DIP2A FAM216B OR2V2 TRPM3 JAG1 WT1 PRIM2 PAX4 KCNS3 FOXC1 PTGIS SLC12A2 CDK5RAP1 MEGF8 PDLIM1 MEF2D FBXO48 C2 M1AP PHLDB2 WDR19 RCL1 SEL1L2 JAK2 LOX AHCYL1 ARID1A ANPEP NRCAM QPCT CCDC93 PF4V1 PLD1 FNTA RXFP2 PRCP TXNRD2 TCF4 ZNF704 ECHDC3 HINT3 LRTM1 TCEA3 ANKRD6 ANKRD55 TNFAIP6 RSRP1 GREB1L WRN KLF4 TSLIG1 CDH9 NRXN1 TMPRSS2 WDR7 FBXO32 RIMS1 SLC8A1 COL13A1 IGF1 HOXA4 CUL1 BZW1 HRH1 TTC17 SMAD5 VTCN1 GLRX5 ANTXR2 PALM2AKAP2 SEC14L2 TOMM70 FNDC7 RGS17 TENM2 PTPRQ MAP3K7CL AMIGO2 PPP1R3G TBCD HIVEP3 DGLUCY PTGER4 PATJ KCNN2 DOCK5 E2F7 ABCA13 RAPGEF2 KDM4E EPAS1 TOP1 CAPN13 CFTR ADPRH CASP12 MTCH2 PDXDC1 KLHL38 ZNF395 SRPK2 GMPR CDC42EP3 ARHGAP25 BCL6 GSTA3 CDYL KPNA4 FGD4 STEAP3 KYAT3 STX8 SLC23A2 ZNF705G MAML3 SMIM3 GPM6A MGAT5 FGF14 SRD5A2 TCF7L2 PARP8 C19orf85 CYTH4 NXN TPST1 LNX2 PDE4DIP SNRNP200 FHIP2A RGMB ATF2 POU5F1B SUCNR1 DMRT1 SNRNP70 ERC2 USP3 TG PPARG UBR4 TNFSF15 RDH14 GNG10 GALNT15 ZNF214 DST NMNAT2 FRMD5 WDFY2 VASN RNF39 VEGFC FAM50B SF3B3 POLA2 STS TCF12 TNFRSF10D NACA2 FMN1 CAPZB PUM3 DAPL1 PFDN4 PABPC1 BDKRB2 CCSER2 TTLL11 COL4A4 BOD1 ADAM12 CORO2B AGPAT4 THEMIS2 RPTOR KCNH7 LDLR SIX1 MYRIP UBP1 NPY4R2 SLC2A2 PXDNL NRP1 CADPS ACSL3 PTPN2 WDR70 MTMR7 ANO2 LHFPL2 ABR ST6GALNAC5 COLEC12 ANLN SCHIP1 HPCAL1 ST18 STXBP6 DERL1 UBC EXT1 NPSR1 FER CABIN1 ACVR1 WASHC5 USP20 TADA2A ACYP2 DZIP1L GDF6 NCKAP1 TNFRSF11B ARHGAP18 CLCA2 CD163L1 SLC25A13 ZHX2 PDE8B DHRS9 CCDC190 CSGALNACT1 METTL13 DHCR24 TRIM45 ZMYND12 DOCK9 DAGLA PDE3A TSPAN18 DNM3 TIMP3 CTIF CBLL2 YWHAH VXN SLC1A4 CUL2 GPR22 LOXL3 CXXC5 TRAPPC9 GLRA1 OSTF1 PUS7 NKAIN3 F3 TRAFD1 TMEM171 TBC1D8 BANK1 ST6GALNAC3 FYB1 PKP1 GSE1 AEBP2 TPCN1 TNS3 METTL8 AP4E1 TWIST1 TMC1 CA11 GNAI1 HPS3 DNAI7 PREX1 ROR1 CGNL1 DAAM1 LSMEM1 PI4KB RGS20 EGR3 SMAD7 UQCRC1 XRN1 FANCE ADGRL2 RAB3B NTF3 TIAM1 BFSP2 COL8A1 NEK11 EFL1 PXDN FRMD4B TSC22D2 DCAF5 EXOC4 SLC11A2 LEMD2 WNT2 AKAP6 PODXL RHOBTB3 FAAP20 STARD13 BCL7A IL16 YIPF5 PAK2 PTPN21 PITPNB LYRM4 TTC28 SPP2 SUSD4 SEC22B EPHB2 LGR4 TMEM17 DPYD ENTREP2 TEAD1 EPB41L2 RNF150 TRMT9B TSPAN8 BCAR3 PEX26 ERVMER34-1 SEMA3A GLIS1 REEP1 ASAP1 PARD3 COL6A3 RNF170 SPAG17 GADD45B PLS3 MAP4K5 SPTLC3 EXTL3 TRPV2 STIM1 STX1A LNPEP APOB MUSK NPM2 UBE3D CLIC5 LVRN LHCGR L3MBTL3 SUMF1 TBATA SLIT3 TAS2R1 PLB1 SRGAP1 SNAPC3 C4orf51 DENND2A MARCHF8 SEPTIN11 IPO11 ZDHHC2 MFSD1 FIP1L1 FOCAD ARMH2 PEX5L FOXP1 SCN9A ZBED2 CDK5RAP2 IQCJ-SCHIP1 PIK3R1 NFIA ATXN10 VGLL4 SLC25A26 PLA2G4D MOXD1 GSK3B PLCG2 KIF6 MAP3K1 WDR64 CHST15 PLXNA1 PKHD1 CSRNP3 CREB3L2 SLC4A4 EFCAB6 ZNF703 CAPRIN2 GATA6 GNAL EVPL ETV6 RSBN1 QTMAN RBKS CFAP54 YTHDC2 DUSP7 GLIS3 MYO7B TPD52L1 HIP1 VWA8 RAB40AL HMGB1 CDH17 TRPC6 MDFIC2 SNX29 PBX1 LRRC32 RETREG1 MFNG BASP1 TGFBI FRMD6 SRGAP2 KRT14 WNT7A MTSS1 LIFR CDH6 ANAPC4 BMPR1B SUN3 ABCC4 PTDSS1 NAV1 PITRM1 DNAJC5B USP39 MVB12A MET RNF8 RBMS3 SLX4IP TRPA1 SMG9 PLSCR2 GCNT2 TNRC6B SLC14A2 AK5 C8orf58 NUDCD3 LARS2 RAB42 SHISAL1 FRMPD4 NBPF26 KCNK2 RIPK2 DRGX MAGI2 NGF SLC46A3 DAPK1 WSCD1 TNNI3K PAPOLG MAP3K20 EPHA5 JADE2 ST7 FGF12 FRMD3 CSRP2 ABI3BP THY1 SLA PSG11 TNIP1 SDC2 DPYS DLC1 TIMP2 BMERB1 LAMC2 PREP PI4KA KERA TOGARAM2 GRXCR2 TMOD3 IGF2R GCM1 SERP2 ACOD1 CNGB1 PAPSS1 SLC35A5 EPB41L5 COL6A6 EVA1A KLHL33 SCN11A EFNA5 AADACL2 SNTN CST5 COL14A1 BMPER SRGAP3 AHRR STAC MACROD2 SPON1 GSTM4 SEC61A1 MUC12 WWC3 RIPOR2 MRPS22 BBS5 FMNL3 PDGFB NOTCH2 EXOSC7 MLLT10 CHRM5 MTMR10 EDN1 PARL GLI2 KCNU1 XPR1 PEX14 MYLK GNL2 CCR3 CACNA1A DGKG GCNT1 TMEM150A COL8A2 GRB10 OR5B17 ALMS1 KY LMO2 GPHN NDFIP2 IFI27 ARHGAP11A-SCG5 DYRK2 UPK1B IQGAP1 GMNC SNAI2 C1orf87 MB21D2 AGAP1 MAML2 TRIB2 MEGF10 SNX9 SFRP4 GALNT3 TBX3 SNRNP48 ZNF285 RABL3 EFEMP1 NR5A2 MYO1E ST3GAL1 PRRX1 MKLN1 RARS2 MEAK7 SMAP2 DYM SLC35F3 RPP21 C1orf167 ATOSA LRP12 EYA2 FAM133B CPOX CREB5 NAV3 JUN PRKCH WAPL IMP3 THAP12 TNRC6C RBM24 RALYL MTERF1 CLEC3B SLC20A2 PRSS54 DENND2B ABHD8 DIPK1A IPCEF1 TACR1 DDX10 TANC2 CCBE1 MACF1 PLXNA4 CNIH3 CMTM1 LIN28A HS3ST3A1 DCUN1D4 IFT81 PRPF38B MYO10 SLC35G2 RBFOX2 RELN TBC1D5 PDE6C ARHGAP35 CSNK2A3 DISP3 SDCCAG8 BPGM GFY ALDH3A2 WDR25 TMEM135 FAM25C PIEZO2 CHD6 JADE1 NR1I2 CHRNB3 GDAP1 STAG1 SLC26A4 ID1 LCOR PRRX2 ZFHX4 ANGPT1 PHEX BAIAP2L1 SH3RF1 C8orf34 PALLD IL17B L3HYPDH RASSF4 KCNS2 ZFAT ZNF396 FAM107B CRYBA1 ZBTB8B CCPG1 UBASH3B CNTNAP3B DENND1A GORAB SLC1A2 ATG3 TGM2 FAM193B RFTN1 RAPGEF4 AJUBA RNF121 BMP5 PREPL BCAS1 SPEF2 ANGPTL2 PLOD2 TRIM37 SYNPO2 MAP2K4 PDZRN3 LSM14A GALNT10 OXR1 SGMS1 ASAP2 ADGRB3 AKR1B1 ITGA2 NRF1 MAP6 SPDL1 TIPE3 ITGB5 RUNX1T1 LTBP1 KIF1B SSX2IP ZFPM2 UBR1 HSBP1 TBPL1 KIR2DL1 TXNL1 SPOCK1 KMT2C TTPAL ZNF423 PDGFRB BRD4 MTHFD1L DTWD1 ODAPH SUGCT IRF1 PHC2 KLHL35 KRTAP9-2 ARHGAP29 BIRC2 PABPC4L CD36 OTUD3 PARD3B ANKRD11 CRIM1 SCUBE1 SLCO1A2 SAMD9L POLK ABRACL SULF1 LRRC7 KCNE2 C18orf54 HNRNPA1L2 LRRC75A MED27 SUCLG2 GUCY2D COL4A2 PLTP GALNTL6 PRR16 RFX8 DPEP1 GAB1 MPP7 NBAS PTK2 CENPP SMURF2 RNF152 MYT1L ITGAV ALOX5AP UVRAG SLC22A23 SBF2 P3H2 NMD3 SATB1 APPL2 LUM IGSF23 PCOLCE2 CORO1C FNIP2 DPF3 PROS1 COBL TRHR PLA2G1B TNFAIP3 KCNJ6 RTN4 RPL22L1 BBS10 FSHB TUBB2A NSG2 CD9 PANX1 ZNF521 FANCC PDLIM5 APOL2 CDC42EP1 ALPL IL34 SUB1 SFR1 SCN3A THRB CCN4 ZNF366 FAM204A GRM5 NTN4 CD99 CCR1 PIGK TBL1XR1 IGF2BP3 FILIP1L MYH9 ACMSD MAFB NMT1 HGD VPS13B APBA2 ZNF148 SRGAP2B WWTR1 BNC2 AATF HSP90AA1 TCF7 TGM4 PLEKHM3 IMMP2L RBM15B DPP9 HTR3C GPR135 SYNE2 NUDCD1 HNF1B MYO5B ADRB2 CDKAL1 SLC44A3 POGLUT3 RUNX1 ANKRD46 EPHA6 MEGF11 SCIN SYNC ZSCAN20 SRBD1 XRRA1 COL12A1 LMCD1 RNF114 SERPINA3 UBXN7 ALPK2 CCR7 MLC1 ARHGEF10L ZSWIM5 LSAMP PPP2CA UBE4B YARS1 OXGR1 KCNE4 CABLES1 BACE2 ME3 VRK2 CDHR3 ZFX EMC2 SEMA3C C7 SLC7A1 CSGALNACT2 PARVA TFEB MYOCD ZNF655 ITSN2 NAMPT LRP4 P4HA3 PPP1R42 ENOX1 VCAN PCSK9 ADGRL4 LRRC25 ARID1B MTCL1 TRABD2B FOXN3 IL10 HECW2 ATXN1 TTC19 STAB2 SLC38A9 SHQ1 MTDH ADAM19 MYO18B COL1A2 EFCAB5 CWC15 ARHGEF7 UTS2B KCNMA1 ELP2 ADTRP GMFB DUSP10 PLEKHA5 DSCAML1 SCG2 CHODL NUP210 LIMS1 GK5 CDH13 HADH RARB FFAR4 TIPARP C11orf68 GMDS SH2D4A SH3BP4 NREP NFATC2 TIGD2 MRPS10 ATP2B4 IGFBP1 EVL SLCO1B1 NPR3 OSGIN2 SESTD1 MMP2 SP3 ATP2C1 TOP2B SMAD3 MYO5C CPNE4 COL21A1 TMEM39B ACTBL2 ACTR5 TMEM170B WNT10B NSD1 SHC4 PMP22 ZNFX1 PTPRJ BCL2L1 MITF GABRB1 DVL3 SAMD12 PLXNA2 SLC22A1 LMO7 WNT5A SEMA3D TGFBR1 MATN2 SLMAP KATNAL1 PPM1H KLF9 RAB23 SEMA6D PRKCE DMRT3 FGF1 MXRA8 CHAMP1 ZFC3H1 ANKRD36B PSMG1 MRPS27 LRP5 LIMK1 SYN2 MAS1 AGMO TBXAS1 LGALS9B MGLL GHSR ABHD2 TBC1D14 CEP135 SLC24A3 CCR4 EDIL3 SEPTIN5 NABP1 SMIM31 C14orf132 OLFML3 CALM2 MOSPD2 ASPH KALRN ARHGAP22 ABHD4 CBLB DSG3 FAM171A1 GRIA2 GPX4 LHFPL6 PRKD1 ATXN7L1 CMKLR1 ADAMTS18 ITGA1 AAK1 MSH5 APP PLCL2 VMP1 SLC7A11 NCOA2 PSG2 LIMD1 HMCN1 UBE2E2 SLC38A4 KIZ SHROOM3 ABCB4 CDK6 CSPP1 FHL1 TFAM ARHGAP20 ITPKB NUP160 NDUFAF2 EIF3H LRRK1 UBAP1 SGIP1 OPCML B3GALNT1 CHCHD3 DPM1 FOXL1 KRTAP1-5 CAMK2D GUCY1A2 DDAH1 DNAH5 ANTXR1 PRDM6 NAP1L4 RPL39L EHD3 SLC12A6 ZRANB1 USP24 GPX1 WDR27 ANXA13 TENM3 ASXL1 FNDC3A PTGDR SLC1A1 ADARB2 EXOC6B MFHAS1 TMEM178A TTLL1 OR8D1 ELFN1 RGPD2 ABCB11 EMX1 TGFBR2 TTLL5 MBNL1 NAALADL2 CSNK1E ABLIM3 NF1 TMPRSS7 FYCO1 GYG1 SIRPG PRDM16 CTRC GSG1 ARHGAP31 PDE4B PIK3CB CLDN16 PDE1A MAD1L1 LDB2 PTPN14 PTCHD4 CKS2 NOTCH2NLA VCX ECE1 DAB2 SDR42E1 ATP8B1 SFMBT1 FAM43B DOCK10 ZFHX3 MYO1A SH3BP5 ENPP2 RAI14 COL15A1 MAL2 RGS2 FKBP1B CD28 NHLRC1 KCMF1 TENM4 AHSG CCDC97 CDC23 VPS13D ARNT2 POT1 TSPAN2 C5orf46 C9orf78 LIPH IQCM KHDRBS3 PRICKLE2 CEP152 DAAM2 CCDC86 CCDC144A UGP2 RASSF6 SKAP2 SCG5 RASGRP1 HEMK2 MYH3 SLC3A1 RANBP17 OSBPL8 AVP OSBPL5 GMPS MOV10L1 ZMAT4 PDCD5 MICAL2 HDGFL1 NOL10 TEKT3 ATP2B2 LRRC74B ANXA2 PTEN OR4E1 TMEM26 CCDC91 ZNF407 KCNIP1 RAB27B AVL9 BLK PLXND1 CHST2 NTM CDCP1 ASXL2 ATG5 SLC39A11 APOL6 KLF7 STEAP1B DHRS3 RSPO3 ZBTB38 RRAS2 GARIN1A CENPF BMAL1 FHL2 LAMA4 GRIA1 PLEKHH2 PDPN SETBP1 IKBKB PECAM1 GBE1 TBC1D32 RIT2 MRPS33 CD68 CYTIP B4GALNT2 RYK PPP4R2 ROBO2 MPG SH3PXD2B STAT4 HLX STK32A TFEC CHCHD6 SMURF1 DENND5A SLC35D4 MAP4 SPTBN1 CYTH1 TRIO TREM2 OPRM1 AIG1 RAD54B INO80C FNDC3B HDAC9 STPG1 ERRFI1 TEAD3 CIMIP6 PON3 TOM1L2 BAZ1B HTR1E TMPRSS5 PKP4 KRTAP16-1 MLPH TBX21 SEMA4A CHRDL2 RHBDD1 STAM2 GRIA4 CD101 ACAP2 ATP13A3 SRRM3 FAT3 MEPE TNFAIP8 KANK4 P2RY12 KIAA1549L ERICH1 CDK15 CNST PGR RORA FHIT DGKI TBL1X NMNAT3 PKP2 TCP11 EHD1 DUSP6 ABCC2 MAGI1 NEDD4L EBF1 ICE1 GLI3 HTR3E TENT5B DSE MASP1 TSKU MED12L CDH2 MGAM RHOBTB1 CRADD ESR2 HECA SPARCL1 CCDC171 BIRC3 ZDHHC17 ANKH SIPA1L2 CHSY3 KLHL29 MCCC1 DTNA SPINK2 XXYLT1 ADAMTS10 PLAT ANK3 KCNA5 ELOVL6 ATIC ASTN1 TTC6 BDNF NHERF2 MARCHF3 ABCB5 RAB31 HIPK2 ARHGAP26 ZMIZ1 MBP NKIRAS1 VKORC1 KTN1 SND1 NRP2 STRIT1 PLCH2 BID TBC1D31 PTPRM ANKRD30B C1QTNF7 KIAA2012 NPEPPS CFAP20DC SPECC1 KMT2E HCRTR2 MAP4K4 ARHGAP28 MSC DTNB BPI ADORA2B GBP1 COG6 SEMA5A THBS1 GREM1 APCDD1L HEPACAM2 SLC1A7 HELLS S1PR2 DDX53 RSBN1L IKZF2 ITM2B THSD7B KIF16B CYP24A1 FAM107A BCAS3 CSF1R PALMD NFATC3 ZNF93 ESD PRKX RERE ZNF701 CD160 LYZL4 LRMDA ANXA8 CPQ PDE1C CA10 CMIP METTL5 TRANK1 METTL17 MIPEP EFR3A MYO9B PLAAT5 NOX4 SPSB1 EPS15L1 RTP3 AHNAK SPRED2 SCAF4 HHAT KCTD16 PPP1R18 VANGL1 EIF2AK2 METAP1D PTTG1IP GPATCH1 FERMT1 SIAH1 TSPYL6 PEPD HEG1 RAB18 RTL3 PIK3R5 SEPTIN9 STK32B SLC38A11 LGSN SNAP25 CDRT4 GFOD1 MTHFD2 EOMES CRHBP NALCN MMP16 UHRF1 CDSN CNTN5 NUAK1 DIO2 CARMIL1 ELFN2 ADAMTS16 AADACL4 GKN1 CCDC81 RP1 EMP1 YAP1 MTMR3 IL17RD SH3YL1 LIMA1 KCTD4 COL24A1 ZNF608 SPATS2 VIT CCZ1 SPIDR DDHD1 LACTB GYPA PLCB4 NFIB RREB1 BOC SEC31B PIK3CA ERBB4 CACNA2D1 AFF3 SMG6 ATP6V0A4 CACNA1C TNFSF10 TCF15 GADL1 CUBN SIPA1L3 CPEB1
Column: mmc2.xlsx-Cluster3_Hs578t-closest_gene

Genes (428): SPRED1 IGF2BP1 FGF21 ATP9A FOXK1 RGS9 NCOA3 ITGB6 TIMP3 ITGA9 LIFR PPT1 KIF27 TMCO4 KDM1A SLC1A2 DLG2 TNFAIP1 CDK6 ARHGEF28 TRAK1 MUC20 CDC42SE2 NT5DC3 ANKRD40 CCN1 SIRT4 MTFR1 MITF KCNMA1 BCAS3 S100A13 DNAH7 SSUH2 GALNT5 GSN SLA CRIM1 LRIG3 DNMBP TJP2 EEPD1 MAPK10 ARRDC2 PAQR8 PIGL MNAT1 CALD1 NUDT4B DDX60 SEC22B TPD52 MARF1 TAF4B CMTM8 HEXB PHLDB2 PTPRH AOPEP BBS10 JADE2 WDR75 ECT2 FMN1 WAC TRIM54 TXLNG C13orf46 CCN4 BACH1 WDR45 MCM7 LRRC20 GNLY LPP COBL C9orf152 PUS3 MSL1 ADO ZNF618 FNIP2 MGAT4C GFPT2 GLG1 ERICH3 CHCT1 PLCE1 AMIGO2 CDON LILRB3 SMG7 CHGA PLB1 FRY ULK4 C6orf141 SNU13 TNXB PPP1R3C ZNF608 BICDL1 CUL3 PRTG MARCHF10 ANKRD35 UBE2H ARRB2 JPT2 MRGPRX2 DYNLRB1 REN NEDD9 ADAM9 RAD18 HECW2 HSPBAP1 TINAGL1 YWHAE PRKG2 SCHIP1 TRIM34 ANKS1A MBTPS2 OTUD1 RNF43 MERTK RALGPS1 CAMK2D LRIG1 SLC12A2 E2F7 RABL2A DAB2 DST FRYL HACL1 ARHGAP12 ME3 TNFRSF11B MAGI3 TEX48 LIMD1 WIPF3 PRSS2 LAMB1 FHL2 WEE1 PC FIS1 PSD3 KCNF1 PIM1 AXDND1 HIP1R KLF6 TBC1D10A JAK1 PIK3CB RIN2 LOXL4 TES ABLIM1 FAM186A CEP57 FAM241A ANKRD33B BORCS5 TMEM130 COL8A1 ANKRD1 ZFR2 FBXL13 ADK AMN1 WDFY3 FABP6 PIGP LRRC37A3 INTS7 UMAD1 WFDC3 SGK3 SMAD3 ERRFI1 CPA4 KMT2A ARHGAP42 DGKI TAGLN2 DENND2A ASXL1 UBR2 VDAC2 TMEM39B STX3 BIRC7 RUNX1 MSN EEFSEC HIVEP1 USP17L24 NFIX SCN11A TEAD1 GSX2 ARHGAP26 TXNDC16 MAP7D1 PTGER4 QSOX1 ADCY9 AFAP1L2 NID2 FBXO28 SACS ERP44 RASSF6 SYNPO ETV6 MAFK PGAP1 THADA NCALD BFSP1 NUB1 LRRN3 GDAP2 DENND2B SLC25A45 CDH2 ANK3 FEZ2 SUCLG2 NAA20 SLC30A9 PARVA ARHGAP25 MUSK MAST2 PPP1R15A NPR3 MYO18A ADGRG7 PRKCI TIFAB NPC2 GALNT3 NF2 CCDC3 GSDMC MMADHC RPA3 SATB1 MTUS1 RTTN RAPGEF1 LTBP1 SLX4IP SRPK1 ETFA NPAS2 TGM2 PICALM RUVBL1 NINL GCNT2 FAM47E LTF SHOC1 GAS2L3 SLC9A7 NPLOC4 SH3RF2 TRMT61A TMCC1 ITGBL1 HTRA1 ENPEP HAS1 SVIL FLVCR2 PKD2 SH3TC2 SLC12A8 UPP1 FGF5 GOLPH3 MAMDC2 KIF13B JMJD1C ADTRP CDH13 RRM1 SLC6A6 NR1D2 TACC2 FAT1 ITGB3 CD28 EIPR1 SFR1 DCBLD1 FGF3 MTDH HMGB2 CALM2 CDKN2AIP MET PTAFR GNAI1 RMND5A MCF2L2 SMAD7 TCF7L2 FOXL1 ZNF638 NTSR1 SLC29A1 MOAP1 TANC2 NANOS1 OSER1 PDGFC AKAP10 TARS2 SLFN5 EVA1A NR2E3 BLVRA KRT7 ARHGEF18 RPAP2 TGFBI FOXP2 SLC16A12 CDK17 SPATS2L TCP11L2 SRGAP1 GBE1 HNRNPM TFPI NRDC ZNF507 TNFSF15 BICRA TSPAN15 LRBA CDYL UQCC1 TMEM167B TNFRSF11A LRRC8D NEK7 FGF1 ABR PRPH2 B4GALNT2 C6orf132 DOCK4 WDR70 KLHL15 CNTNAP3B COMMD10 ZBTB38 MTARC2 BPHL MRPS18A SERTAD2 CREBRF ZNF385D DUSP11 MYLK SGIP1 ADAT2 FAM193B NEU2 IQUB TOX2 TGFA RTP3 ZNF407 CPOX KSR1 TTC7A SPATA13 F2RL1 AFAP1 CEP112 PNOC EPS8L3 PLCXD2 CDA RALGDS IL36A IPCEF1 SEC14L1 RBFOX2 VAV2 NADK CCN6 SULT1C2 SCRN3 SLC17A5 FAM13A ADAMTS12 IGFBP7 SBK3 TBC1D9 IGF2BP2 SPINK4 RCN1 BTBD16 EXOSC2 PRKCH KCNJ15 ARHGAP35 SLC37A3 NOS1AP GAB3 DCLK2 MED14 CXCL8 FBXL2 STX1A ZBTB20 NRP1
Column: mmc2.xlsx-Cluster4_MDAMB231-closest_gene

Genes (48): FBL PCBP1 HNRNPUL1 MYOF SF3B4 NACA2 RBM39 C4A RPS10 FUBP3 PRPF40A RBM4 TRIM28 PCNA NR2F2 SUMO2 GMPS TNS4 RPL31 FAM50B DCAF7 SNRPB CASP10 FOXC1 SEC16A PZP ILF2 RALY QKI ARPC4 RAB10 THBS1 C5 C3 RBM14 RPSA MED1 SRSF9 DDOST SF1 WWP1 DDX39B YLPM1 ITCH A2M HNRNPUL2 HSD17B7 MYL12A
Column: mmc3.xlsx-Bt549-Gene_Symbol

Genes (24): SRRM2 HNRNPC DDX5 HNRNPF PTBP1 RPL4 MYO15A PCBP2 RPL39 C4A SFPQ HSPA1L A2M SUMO2 ITCH SEC16A C5 CALM3 HNRNPA0 PZP FOXC1 YLPM1 C3 PCLO
Column: mmc3.xlsx-Hs578t-Gene_Symbol

Genes (162): SLC7A5 HPSE SLC39A10 DST CUL4B RCC1L HERC4 IRF2BP2 JPH2 PLCE1 MCL1 FNIP2 GPKOW TM4SF1 TANC2 KSR1 PRDM8 MCM7 BPHL DUSP1 ETV6 PXYLP1 JMJD1C KRT7 CENPV ADTRP NRP1 SYT1 AOPEP ANKRD1 BABAM2 ATP9A ARHGAP24 SLC9A7 CCDC82 PIAS3 TAGLN2 MCTS1 DBNL PCMTD1 KIAA1755 SLC12A8 NUB1 GALNT3 PC LRBA TM2D2 AMOTL1 LRRC2 E2F7 N4BP2 FAF2 FAAP100 BUD23 RPL15 LRIG1 HSP90AB1 YY2 PYGB MYBL1 CLDN15 NR1D2 PRKAR1B ATP5MG ABHD11 SATB1 DTL ODC1 UGCG KRT81 CCDC3 GPRC5A SOAT1 DYSF STOM MYPN CAMK2D GSDMC FAM241A RNF43 EIF2S3 HIP1 CALM2 LRFN4 TFPI RAPGEF1 NPAS2 THSD4 FGF1 TRIB1 MEGF6 FRMD6 ERAP1 CDK6 ETNK2 MRC2 ADGRL2 TBC1D5 DOCK4 DHRS3 CKAP4 TPD52 TGFBI NEDD9 CMTM8 SAMD12 PKD2 SVIL MTMR2 LURAP1L TRIM5 VAV2 TRIM6 PLEKHA2 PLCXD2 AFAP1L2 MPP1 MBTPS2 AP5Z1 TNFRSF11A ARHGEF28 USP40 ROR1 PAQR8 ABL1 MYLK RUNX2 PEF1 ABCF1 SLC35B2 RUNX1 SYNPO CAV2 LPP PDE7A SLC22A23 COL8A2 EEFSEC BLVRA SLFN5 DAB2 SLU7 CREBRF NDUFB2 ING2 LONRF1 CHI3L2 MAP3K7CL RNF44 FAM86B1 FHL2 IGF2BP3 TES INTS7 FAM193B SRGAP1 SMG7 RXRA CALD1 HECW1 MAPKAP1 WLS
Column: mmc4.xlsx-464_genes-Gene_name

Paper: PMC11338131
